Source: Rummagene, which extracts columns of genes from supplementary tables. Genes are given as human symbols even where the study used another organism, and not in the table's order.

Genes (521): ABCF1, ACTN1, ACTN4, ADAR, ADNP, AFF4, AHCTF1, AHNAK, AHNAK2, AKAP1, AKAP13, ALB, ANAPC1, ANKRD28, ANKRD50, ANXA1, AP3D1, APOD, AQR, ARAP1, ARAP3, ARFGEF1, ARFGEF2, ARG1, ARHGAP29, ARHGEF2, ARHGEF28, ARID2, ASCC3, ASPH, ATAD2, ATP1A1, ATP2A2, ATP2B1, ATRX, ATXN2, ATXN2L, AXL, AZGP1, BAZ1A, BAZ1B, BCAR1, BCLAF1, BMS1, BPIFA1, BPIFB1, BRPF1, BUB1B, CAD, CALML5, CAND1, CASP14, CAT, CCAR2, CD109, CDC42BPB, CDCP1, CEBPZ, CENPC, CEP120, CEP170, CEP97, CHAF1A, CHAMP1, CHD1, CHD2, CHD4, CHD8, CHERP, CIT, CIZ1, CKAP5, CLASP1, CLTC, CNDP1, CNOT1, CNOT12, CNTNAP1, COL18A1, COPA, CPA4, CPSF1, CSE1L, CSTA, CTCF, CWC22, CYFIP1, DCD, DDB1, DDX21, DDX24, DDX54, DENND3, DHX30, DHX36, DHX37, DHX57, DHX8, DHX9, DIAPH1, DIAPH3, DICER1, DIDO1, DLG1, DLG5, DLGAP5, DMBT1, DNAJC13, DNMBP, DNTTIP2, DOCK1, DOCK7, DOCK9, DSC1, DSC3, DSG1, DSG2, DYNC1H1, ECE1, EDC4, EEA1, EEF2, EFNA1, EGFR, EHMT1, EHMT2, EIF4ENIF1, EIF5B, EMC1, ENO1, EPB41L2, EPHA2, EPRS1, EPS15, ERC1, ERCC6L, ESF1, FABP5, FAM120A, FAM120C, FANCD2, FARP1, FASN, FBXO11, FLG, FLG2, FLII, FLNC, FRMD4A, FTSJ3, GAPVD1, GART, GBF1, GEMIN4, GEMIN5, GGCT, GOLGA2, GOLGA3, GOLIM4, GPATCH1, GRN, GSDMA, GTF2I, H1-0, H1-3, H1-5, HAUS6, HCFC1, HDLBP, HEATR1, HEATR6, HERC4, HERC5, HLTF, HRNR, HSP90AB1, HYOU1, IGHMBP2, ILF3, INCENP, INF2, INPPL1, INTS2, INTS3, IPO4, IPO7, IPO8, IPO9, IQGAP3, ISG15, ITGA3, ITGA6, ITGB1, ITGB4, JAK1, JUP, KDM2A, KIF15, KIF1B, KIF1C, KIF21A, KIF23, KIF4A, KIF7, KLK5, KLK7, KMT2A, KPLCE, KPNB1, KPRP, KTN1, LAMA5, LAMB1, LAMB3, LAMC1, LAMC2, LARP1, LARS1, LIG1, LIMCH1, LMNA, LMO7, LNPEP, LRPPRC, LTF, LTN1, LUZP1, LYZ, MACF1, MAP1S, MAP4, MAP7D3, MCM2, MCM3AP, MDC1, MICAL2, MKI67, MON2, MOV10, MPHOSPH8, MSH3, MTCL1, MTCL2, MTHFD1, MTOR, MTREX, MVP, MYBBP1A, MYH10, MYH11, MYH14, MYH9, MYO1B, MYO1C, MYO1E, MYO5A, MYO6, MYOF, NAT10, NAV1, NBR1, NCAPD2, NCAPD3, NCAPG, NCAPG2, NCCRP1, NCKAP1, NCOR1, NCOR2, NEK9, NEMF, NF1, NFKB2, NFRKB, NHSL3, NIPBL, NOL6, NOLC1, NOP2, NSD2, NUCLEOLIN, NUP133, NUP153, NUP155, NUP160, NUP188, NUP205, NUP98, OAS3, OFD1, OGA, OSMR, PACS1, PARP1, PARP10, PARP14, PARP4, PAXBP1, PBRM1, PC, PCM1, PDCD11, PDS5A, PDS5B, PELP1, PHF12, PHF14, PHF8, PHIP, PHKB, PIGR, PIK3C2A, PIP, PKN2, PKP1, PKP4, PLEC, PLEKHA5, PLXNB2, PNN, PNPLA6, POF1B, POGZ, POLD1, POLR1A, POLR1B, POLR2A, POLR2B, POLRMT, POP1, PPFIA1, PPFIBP1, PPL, PPP1R12A, PPP2R3A, PPP4R1, PRDX1, PRH1, PRKDC, PRP4K, PRPF40A, PRPF8, PRRC2A, PRRC2C, PTPN14, PTPN23, PUM1, PUM2, PWWP2A, PYGB, R3HDM2, RAB3GAP1, RABGAP1, RAD50, RAI1, RAI14, RALGAPB, RASA1, RASAL2, RBBP6, RBM12B, RBM15B, RBM19, RBM25, RBM26, RBM33, RFC1, RFX1, RICTOR, RIPOR1, RNF20, RNF213, RNF31, RNF40, ROCK1, ROCK2, RPAP1, RPL15, RPL4, RPL6, RPS8, RPTOR, RRBP1, RRP12, RSF1, S100A14, S100A7, S100A8, S100A9, SACK1H, SACS, SAMD9, SAP130, SART1, SART3, SBSN, SCRIB, SEC16A, SEC23IP, SEC24A, SEC24B, SEC24C, SEC24D, SERPINA12, SERPINB12, SERPINB3, SERPINF1, SETX, SF3B1, SF3B3, SFPQ, SH3BP4, SIN3A, SIPA1L1, SIPA1L3, SKIC3, SLC16A3, SLC25A3, SLC2A1, SLTM, SMARCA1, SMARCA4, SMARCA5, SMARCC2, SMC3, SMC4, SMC5, SMC6, SMCHD1, SMG7, SMG8, SMTN, SNRNP200, SON, SPECC1, SPEN, SPTBN1, SRBD1, SRRM1, SRRT, SSRP1, STARD13, STT3B, SUPT16H, SVIL, SYNPO, TANGO6, TAOK2, TBC1D9B, TBCD, TCERG1, TCF20, TCOF1, TGM3, THOC2, THRAP3, THSD4, TJP2, TLN1, TMEM165, TONSL, TOP1, TOP2A, TOP2B, TP53BP2, TRIO, TRIP12, TTF1, TUBGCP5, TXN, UACA, UBAP2, UBAP2L, UBE3C, UBE4A, UBE4B, UBR4, UBR5, UBTF, UGGT1, UNC13D, UPF1, UPF2, URB1, URB2, USP7, USP9X, UTP20, UTRN, VARS1, VIRMA, VWA8, WAPL, WASHC4, WASHC5, WDR33, WIZ, XPC, XPO1, XPO4, XPO6, XRCC5, XRN1, XRN2, YTHDC2, ZC3H13, ZC3H18, ZC3H4, ZC3H7A, ZC3H7B, ZC3HAV1, ZFC3H1, ZFR, ZMYND8, ZNF451, ZNF574, ZNF592, ZNF638, ZNF644, ZNF687, ZNFX1
Column: 13046_2026_3808_MOESM3_ESM.xlsx-Sheet1-Gene_names

Paper: PMC13602547
